Paper: PMC5651906
Source: Rummagene, which extracts columns of genes from supplementary tables. Genes are given as human symbols even where the study used another organism, and not in the table's order.

Column: 41467_2017_1168_MOESM4_ESM.xlsx-Fig_2B-Gene_ID
Caption: Raw data sets for the figures in main text are provided in Supplementary Data **1**  Supplementary data 1
Genes (1855): OTUB1, SRP72, PER3, CTDSP2, SQLE, BRAT1, PRP4K, DPM2, MGME1, RSPRY1, SELENOW, LRIG3, GLIPR1, ABHD4, NEGR1, TIGAR, ATF2, BEND6, TANGO2, ITPR2, THRB, IPMK, TRIM8, NID2, LEPROT, TBL1X, TRAF3IP2, CYLD, AKAP12, SLC1A2, TRIM65, DTX3L, TRIB2, TBX18, PXDN, DCLK1, GRIK2, FAP, MAP3K4, ADARB1, TAPBP, NAPG, ALDH2, NAB2, HLA-B, BCKDK, SPOCD1, PHB1, CEP15, DNAJB4, MICAL1, CXCL12, C3orf18, ZNF213, TFPI, IREB2, FOXL1, ANKRD33B, ADD3, FEN1, NDUFA8, LAMA2, KLHL24, MEGF8, LRP4, BTRC, CBX7, TBL1XR1, ARHGEF6, TCF4, POLR3F, SSBP1, GGCX, PPP1R15A, SYNPO2, PITPNC1, CCNB1, AARS2, NARS2, IFNAR2, SCAF11, MKLN1, PLAC9, GSDMD, ABHD12, ZPR1, IPO5, CLDN11, HDAC3, BCL2L1, TRIB3, POP1, AGA, COL16A1, KCTD2, NDUFAF2, KLF10, PRPF8, MAN2B1, DHCR24, FYN, SPART, SFRP1, PDGFRA, TP53I11, NCAPG2, POPDC3, CEP250, GPR137, SRCAP, CDAN1, ETNK1, VTI1A, UACA, NRP1, AMZ2, BGN, TRIOBP, PHGDH, ACO1, MRTO4, CADPS2, MALT1, EXOSC4, ATM, TMEM165, GLI3, PDE7B, TMTC2, KTN1, AKR1B1, RNF216, TSR3, JUP, CYP26B1, NIBAN2, KAZN, ZFP36, MSRB3, SREBF1, CA5B, ABHD5, ATP13A2, STRADB, DENND11, FZD7, DICER1, CMBL, GLIS2, PLTP, SERPING1, CEP170, PTGIR, SEMA7A, SLC25A4, SIPA1L3, CCBE1, HEATR5A, SPOPL, RPL26L1, FRMD6, GAB1, RNF130, CDH13, DENND4C, RRAD, TBX15, PLXNA4, SIDT2, PGM2, SLC2A3, CDH2, AKR1A1, ADIPOR1, PFKFB3, FGF5, PCBP4, DIP2C, AGPAT1, ABI3BP, GLTP, TMEM200A, STMN2, CREBBP, LAMA4, MVD, MCM5, IGF1R, MXRA8, NFASC, RRAGD, MRPL36, SORT1, IGFBP6, E2F4, PRKD3, UBXN4, SGPL1, TMED5, VPS8, ZSCAN30, REEP5, ATP6V0A2, NMT2, ARHGEF2, ANXA1, TNXB, KIAA1549L, PIN4, IDH3B, PLEKHA8, POSTN, TSKU, WDFY2, NFKBIB, PYGL, CCN5, ZMYM2, DSE, SF3A3, HIPK3, ETV5, SGSH, TP53I3, PARP9, CDH4, P3H3, TPX2, NSMAF, TNFAIP2, ACE, FAM180A, ITGA3, SRD5A1, HDHD2, TMEM43, DOCK11, RHOBTB3, VDAC2, MCUR1, TPCN2, DEDD2, LYST, TRAF4, FZD8, ADSL, DSP, CLU, NAV2, GAS7, ITGA2, AURKAIP1, HDAC4, TBC1D2, ACTA2, SATB2, HS3ST3A1, EMILIN2, BLOC1S2, PPP2R5B, ZNF217, ATP10A, TRAPPC8, FNDC10, HAS2, TMEM119, STAT5B, SULF1, NMRK1, MCM2, CPEB4, TOPBP1, PSME2, PTGFRN, IFITM1, PALLD, SLIT2, WSB2, PTGFR, CAD, NT5E, ADAMTS2, LMNB2, INKA2, FBXL7, VEPH1, NBAS, THBS3, F2R, PRKAB1, SLC6A8, HDAC11, RTL10, ANKRD13C, SUN1, IPO11, MPDZ, BBS2, STEAP3, LUM, FOXO1, ELK3, SLC7A14, MEAK7, TMEM170B, PCM1, STAT5A, TIPARP, ATP6V0E2, CNTNAP1, HIVEP1, FIBIN, DOCK5, SLC27A1, ABL2, PCDH9, COTL1, TOB1, SMYD3, ZFP36L2, GFPT1, RAB3IL1, PDLIM1, VPS41, RARA, RRAS2, SYNE3, CCDC14, COL14A1, DPY19L3, IFT38, PRSS23, GLMP, ATP11C, GDNF, YWHAQ, GASK1B, APOL2, CRCP, DVL2, ITPRIP, LPIN1, PNPO, CACHD1, PAPSS2, MT1E, RBM25, RAB3B, PTGS1, RTCA, PARP1, EIF4E, FPGS, PGAP2, SLC30A4, MARCKSL1, PHF13, C1R, TOX2, NPAS2, PUS7, HSPB7, NFATC1, POP7, TFPI2, FBXW7, MID2, SNX7, PMP22, BLMH, TAF1, CCND1, STOML1, CACNA1C, ZNF12, FIG4, ADPGK, RBMS2, CTHRC1, PFDN2, PSG4, PSPH, UBASH3B, DOP1B, CASP7, SLC25A12, IFNGR1, SREBF2, AP1S2, RABEPK, EVC2, PFDN5, CDON, SLC7A11, NES, H6PD, NUDT2, APCDD1L, FOXF2, LDLRAD3, CABLES1, MTR, CARM1, TBC1D2B, SBNO2, PHLDA1, SLC25A39, FOSL2, TBCD, UQCRH, PEX19, COPS6, PACSIN2, BABAM1, CACNB1, PRXL2B, UCHL1, ITGA6, RPL12, MATN2, BNC2, ZSCAN29, ATF5, NDUFB3, RBM7, TRIM33, CAMTA2, DROSHA, IL13RA2, AP1S1, NCALD, CHAC1, RANGAP1, TBCEL, FOXD1, GRIA3, PGPEP1, COG2, TBX2, POLR1A, SLC44A1, EXOC3, MTRR, PCOLCE, ASAP2, PRKCA, ARMC9, SAMD4A, ATG5, CDYL2, TSC1, CNOT12, CYB5D1, SMIM13, ATG4A, PHKA1, MMP1, XRN1, SCAF8, OSGIN1, TWIST1, IDE, MAML2, RGL2, CNTN3, FBN1, CUTA, MASP1, CREB3, ARHGAP22, AHSA1, FAM110B, SHISAL1, DZIP3, HIPK2, TMEM35A, FN3KRP, PTCD3, TMEM132A, CHN1, NTPCR, MET, GNPTG, SETD5, SLC16A7, LPCAT3, MED12, TXNRD3, TMEM69, EMX2, NFYB, ARRB1, PAG1, EP400, FAM131A, SYNJ2, KIF1B, NINJ1, ATP2B1, BCL3, SEMA4C, ST3GAL4, PRUNE2, PPP1R3B, SAMD9, CYCS, HMGCS1, CHURC1, COL6A3, CDK5, NFKBIA, DMXL2, SPON2, MYCBP2, JUNB, GPX1, CPEB2, IL6ST, TGFBR3, CPE, ITPA, MRPL51, ZNF655, HMGB2, LACC1, LSAMP, CLIP2, H2AJ, ZNHIT1, SV2A, CRIP1, COL4A2, CCDC91, GSTO1, ZC3H12C, TRUB1, PLEKHF1, PIK3R1, NEIL2, NSMF, MTRF1L, ULBP1, WTIP, SLC7A5, SPG11, WDR36, MRPL15, ATP6AP1, S100PBP, ATP5MK, PLEKHG2, GATD1, GOT2, MSH3, LIMA1, GALM, MAP3K5, EMC7, MCRIP2, MIDN, OGA, C17orf75, TTC7A, ELAPOR2, SMG9, PLA2G15, SH3PXD2B, PNP, CHCHD2, MDN1, ATP2B4, GPSM2, POP4, DRAP1, TBX3, SMG6, RASA1, FXYD5, ENAH, EIF4E3, MZT1, SF3A1, MON2, COL18A1, HDAC9, PRR16, SLC1A3, GAL3ST4, MFAP3L, IBTK, ZNF687, TNFRSF19, KCNK2, AGO4, OSMR, NDUFB10, PTBP3, DIMT1, SPRY2, RABGGTB, F3, DST, NEK9, INSIG1, RPSA, GUK1, ASPN, SPIN3, GPSM1, PDS5B, NTM, MCM3AP, ARRDC4, SNRNP48, ATP2A3, CHD1L, ACOX3, MYH10, SUSD1, GNAI2, SMCHD1, NFATC4, SGCE, PDXK, LRPAP1, HIPK1, SEMA3C, SCPEP1, SMIM3, MRC2, KDM3B, ORMDL1, NUP133, THBS1, RASSF1, ODC1, CLCN5, MFAP4, SLC2A10, ABCC5, PPFIBP1, CCNYL1, SECTM1, CASK, PODN, APBA1, PLCB1, AEBP1, PRKX, SLC4A7, SRA1, ZMPSTE24, NIBAN1, RBMXL1, HLA-E, PDCL3, NOTCH3, KCTD12, LIMK2, DNM1, LAMB2, SH3RF3, PPP3CB, USP25, FLCN, TIMM17A, SRXN1, THBS2, ARHGEF10, RIN1, SH3PXD2A, CNOT1, MTHFD1L, TMX3, PID1, PPP1R7, ATXN1L, GET3, DPYSL3, MAPKAPK3, DAZAP2, CHD3, MAST4, GADD45GIP1, IGFBP5, SPPL2B, CDKN2B, ZNF451, SMOX, ABCC4, MRPL41, CHPF, MIPEP, MAP3K7CL, LSS, YBX3, MKKS, AIG1, SDCBP, COMMD10, ITGA4, DPYSL2, GJC1, GAS1, PKM, SLC15A4, EBNA1BP2, RPL10A, ADGRG1, DPT, STXBP5, PIN1, PRKCI, EMC10, KCNC4, STARD3, DOCK9, VSIR, STN1, CASP4, SLC49A4, SUGP2, TNC, CDH11, HECW2, MOSMO, CYP27A1, CTSK, GRAMD2B, VPS54, MFAP2, OLFML2A, MRPL17, ADAMTS1, CORO2B, ZNF251, KHNYN, STXBP1, CDKN2AIP, SCD, SGK1, DYNC1I2, ITGA8, CCN1, EIF2D, BMF, ADIRF, SH3BGRL3, SPRY4, REV3L, NQO1, KARS1, COL8A1, RAB28, COX17, PRDM2, DUSP6, POLR3GL, RHOC, PLOD1, WIPF1, HAX1, AZIN1, DHFR, UBE2G2, IFT80, ARRDC3, OSR1, ALDH16A1, FAS, AP5M1, CLPTM1, POLE, RTL8A, TAGLN, IER5L, SEC14L2, CEBPG, FOXN3, MTSS2, FRA10AC1, TMBIM1, ARMCX2, EVL, MAP4K3, SLC12A2, GMPR, TNFRSF11B, RAC2, COMP, RRM2B, COL4A1, WTAP, VIPAS39, TXNL4B, PTPRK, IGFBP7, LPAR1, RPS19BP1, KDM3A, QSOX1, CARMIL1, CARD19, ARPC5L, NUMBL, PPT1, FAM177A1, TBC1D24, HAGH, ENTPD7, SMIM29, PTPRU, BMP2K, TMEM87B, ACOT7, MRGPRF, CXXC5, BOC, SPG21, WBP1L, ARG2, METTL21A, DAB2IP, SEMA5A, CLIC1, ETFB, ETV1, GPR153, ENTPD4, MYBL1, NPC2, PRMT2IP, SEMA3D, MTPAP, XRN2, CRYZL1, FEM1C, SLC1A4, DLGAP4, RAPGEF6, HOOK3, POU6F1, WDFY1, PTS, NEDD9, B4GALT5, ADAM12, NOTCH1, ARK2N, SLC35E1, SDC1, RAB11A, TMTC1, GSS, TBC1D4, UBE2E1, NOP10, ITGAV, TBX1, SHC1, BAALC, TM2D1, TRMT112, NSMCE1, LBR, CYTH3, PLPP1, MYO1D, TMEM131L, IDI1, PTPN4, TBCB, DEAF1, CDKN1A, DDIT3, IDS, CIRBP, HK2, CEP68, RBM12, ZNF275, SELENOI, C8orf33, TRIM35, LRRC15, PDCD5, ADGRL4, CPNE2, RBBP6, STX8, C1S, MPC1, EIF2S3, ZNFX1, FADS2, KCNJ2, C2, FCGRT, DNAAF9, APOL1, AGO2, NUP214, LTBP4, ASAP3, C1RL, TDRD7, ARL13B, STAT3, WEE1, EXOSC10, PLA2G4A, IFI6, LRRN4CL, SHROOM3, MARVELD1, PLA2R1, ADAM19, RAPGEF2, HEG1, MDK, DIPK2A, FAH, ARID5A, CRYL1, SH3BP5, HECTD3, MYDGF, TFAP2C, DAAM2, CHLSN, BYSL, NR1D2, TTYH3, SETD2, CES2, EPHB4, ALG13, ANGPTL2, ZNF106, DNAJB2, TPP1, RNF169, SSR3, SRSF5, PKIG, GLIS3, ALDH1B1, HDAC7, IL1R1, APPL2, UAP1L1, MBTPS1, LOXL2, GPAT4, KATNAL1, NUPR1, MGST3, PDRG1, MKNK2, NDUFA12, S1PR3, LRP6, PCNA, MRPL34, PITRM1, PKN2, AEN, SYNPO, DAPK2, ASB6, POLG, FAM174C, DCN, SLIT3, RCAN2, HIF1A, SRPX2, YRDC, RPRD1A, NIPSNAP3A, CRYZ, SLC22A15, LARP6, MRPL2, SERPINE1, KIF3C, UBB, UBTD2, AP3M2, CAPG, DCLRE1C, CRISPLD2, CALM1, TMEM8B, ANAPC16, NUP155, ZNF524, PCED1A, PAQR5, EWSR1, PHLPP2, CAV2, SMTN, TUT4, ANKH, COLGALT1, RUNX1T1, CHSY1, PIGG, HABP4, PREB, CUL7, ASXL2, PYGB, SMARCA1, MLH1, RECK, SSX2IP, KANK1, LHFPL6, MSMO1, PTX3, P2RX4, SLC9A9, PHETA2, MTRES1, CDC25B, PLSCR4, YES1, PDXDC1, MED10, SLC35E4, MOB1A, DPP4, ZCCHC14, USP28, ANK2, MFN1, SMAGP, PRR13, LYPLA2, CEMIP2, MEA1, PRKAB2, EIF4A2, HFE, THY1, SLC18A2, MXRA5, GGA2, MGA, LGALS3, RRP7A, TAFA5, RRAS, FLRT2, SLFN11, PITHD1, ROBO2, FBXO32, PNPLA8, APOD, PHF2, DYRK2, PSG5, PPDPF, TRIP6, ZBTB44, PTK7, GEM, ARHGEF25, SLC71A2, SPEG, MRPS34, ZNF608, VANGL1, FNDC4, GAMT, PRKG2, PSMB7, IDH3G, PPP1R3C, RNF144A, ELOC, SAP18, NUP153, DGKA, CCNL2, SCN8A, FAM241A, ORAI3, RPL22L1, ABCC1, POGLUT3, CDC23, PRPS2, DCTN3, SERAC1, NUDT16L1, DCUN1D2, SLC20A1, ATP6V1H, TCTA, CTDSPL, GPNMB, SOD2, ENPP2, SUGCT, SYNGR1, POLR2I, ETHE1, PVR, PCDH18, R3HDM4, ACAT2, S1PR2, RGS3, KLF9, CTNNBIP1, TAF9, PABIR2, RRP15, STT3A, SSTR1, RNF187, ORAI1, NAT9, NPHP4, ARHGAP29, TRPM7, PIDD1, SEC16A, ECT2, ETS1, TUBB6, NDUFAF4, TMEM260, VCAN, FADS1, SPRYD7, SAR1B, POLR3A, SLC9A7, LUZP1, VSIG10, STYXL1, PGM1, SEC23IP, SLC2A1, MBP, MBOAT7, PIP5K1A, CRABP2, KIF26B, ERAP1, AACS, SERPINH1, PLCB4, DCBLD2, WDR48, FZD6, ZBTB2, CSRP1, NCS1, UBR5, IGFBP3, CAPN5, PLXNA1, PLA2G12A, GLT8D2, KREMEN1, NDUFA3, DYRK3, CNIH3, JAZF1, TMEM39A, HERC1, ATG101, TANC2, VLDLR, PDGFRB, CNN2, VDR, THBD, UBE4B, TMEM63B, ADH5, ZSWIM4, NYNRIN, VEGFA, INVS, LYPLAL1, ANKRA2, FERMT2, SIAE, HTRA2, HMGA1, ZFC3H1, SPATA13, HMGCR, SPATA20, TRERF1, CYB5D2, DCHS1, WDR81, RIDA, EPHA2, NIPAL3, NUP160, ADAM17, OAS2, EEIG2, AKR1C1, ST3GAL3, ABHD17C, ANTXR2, BTN2A1, ANTXR1, PDIA5, SYNGAP1, MSL2, LRIG1, GDI1, NET1, SYBU, B3GAT3, ZNF544, GAS2L1, SLC8B1, PURB, TMEM158, LURAP1L, ITPKB, TRHDE, SLC44A2, ADGRA2, BMERB1, RNF146, ITIH5, AK1, AP1AR, SERPINB8, GNPDA2, AK5, KDM6B, GAA, PLXNA2, ACTR10, RAD21, SELENOP, HRAS, LOX, PCMTD1, OGDH, PPRC1, GXYLT1, SAMHD1, RCC2, BTBD3, LITAF, MED14, CACNA2D1, MPZL1, UPP1, TMEM135, VGLL3, A4GALT, PODXL, HIP1, SRGAP2, PNPLA6, TBCK, MAML1, FGFR1, PPWD1, CCDC137, OCRL, CCDC8, IL17RD, ADIPOR2, RNASEH2C, NFE2L1, PRELP, ASNS, C11orf68, VPS13C, DYNLT3, TRAK2, BACE2, INHBA, ANPEP, IARS1, FAM234A, MRPS23, UBE2Q2, ZFYVE16, RBM18, RBL2, HEBP2, PITPNA, PCDHGC3, IFI16, DYNC2H1, ITGB1, ITM2C, ZFHX4, ARPC1A, PROS1, DNAJC10, GADD45A, ZBTB34, KIAA1549, MKX, IFITM3, HYOU1, ALDH4A1, ADCY7, LRP5, CYP1B1, DAPK1, ELF2, FLII, MT2A, LSM4, PSIP1, PSAT1, NCOA1, OARD1, SLF2, KLHL5, ADM2, MAP4K4, OPN3, CEMIP, STK17B, RAMAC, CAVIN3, MAN2C1, PDE4DIP, MMP17, PRKCD, SSC5D, MEDAG, LBH, DCK, CTSA, CHST15, TMEM205, NELFE, EML1, TMPO, PYCR1, LIPA, MAF, BAZ2A, EFEMP2, ELOVL6, ACAT1, OLFML2B, WRN, PHLDB1, COL12A1, STAT1, LRCH3, DAP, NRP2, SMS, GALNT6, CCNH, NEDD4L, ADK, ECI2, COX19, ABLIM3, JCAD, IRAK3, SOCS5, GIT1, PLAUR, NCAM1, KRT19, MAN2A2, ADNP2, ZNF609, DNAJB1, COA8, SWAP70, OSTF1, NIPAL2, CD248, AKTIP, PDCD11, TMSB10, BASP1, BCAT1, CCNG2, ELK4, STC1, ACADVL, CFAP298, SELENOM, CEBPB, MITF, MRPS2, SVEP1, HMOX2, GLE1, GLA, NOSIP, EEF1E1, BCL2L2, HELZ2, ATR, NT5C2, RHOD, SMURF2, ITGB3, ELOVL1, HSPA4L, PTPN13, MCM6, NBPF10, ASH2L, NHP2, FAM8A1, TRIM5, HYCC1, CCDC117, VIT, HSPA9, ACOT8, TOLLIP, SNX17, CCN4, RHBDD1, ADAMTS12, ACD, CHST2, TCF12, NFKB1, FBN2, ZNF395, ZNRD2, ADM, PDZRN3, BRMS1, BICC1, ROBO1, FBXO33, LSM1, USP54, PIGQ, UNC5B, ACACA, STAT2, UBAP2L, PLPP3, DNMT1, KCTD3, ATOSB, ROR1, FBLN7, BAHCC1, SART3, MAMLD1, DPYD, MRPL52, PLEKHB2, ARID5B, UBE2W, AKR1C2, COL8A2, SMAD4, ASF1A, DENND2A, SCARA3, PLXND1, MRPL55, EGFR, NDUFAB1, SRSF4, TRMT61A, APOBEC3C, TMEM54, FST, DDHD2, FBLN2, AK4, NNMT, PRPS1, PPIG, ZMYND8, MFSD6, ZMYM4, SLC17A5, MN1, OSR2, KLF7, UFD1, FCHO2, TSSC4, CCND3, CALM2, INPP5B, RABGAP1, RYK, GPX8, COL7A1, APPBP2, CDC14B, MRPS27, MRPL49, ATP8B2, PREX1, SWI5, SPTLC2, COL3A1, EBF1, PRNP, UHRF1, YTHDC2, ARL4C, SLC41A2, PRICKLE2, IDH1, RUVBL2, PDCD1LG2, EYA3, PRKDC, DCAKD, RHOBTB1, NUTF2, SERPINF1, MAP4K5, S100A11, SESN2, ELF1, WDR45, SKIL, KIAA1217, BDKRB2, ARSB, HIRIP3, TARS1, FBLN1, TAPT1, ISCU, PLEKHA2, PLAT, ZFAND2A, ZCCHC24, VSTM4, ZBED11, UBR1, MICOS13, PIM1, MMP3, PXDC1, SCARB1, PC, THYN1, BTAF1, PRXL2C, STON1, RNPEP, TCTN1, CPPED1, TNK2, ENDOD1, SOD3, SNRPA1, TMEM97, MANBA, HOXB3, ALDH18A1, LRRK2, NID1, PHLDA2, WIPI2, MED17, TMEM98, ITGA11, TBC1D8B, LTBP1, TTC8, KIF13B, PIGT, AGRN, TNFRSF12A, PGRMC1, GREM1, JADE1, AHCYL1, XPR1, C8orf82, TPRN, CMTM3, SNED1, MYL9, AOX1, TRNP1, MAP7D3, LDAH, ECHS1, LAMB1, IMP3, ENC1, PREPL, LRP8, PXK, CNOT3, BTG2, AMMECR1, MIGA1, GFRA1, SOCS3, BHLHE40, SUMF1, GNPDA1, HOXB2, CSF1, TRMU, SLC43A3, GSTM3, TMEM204, FASTKD2, EIF4ENIF1, HEXA, LPXN, GALNT15, LTBR, VPS11, SEMA3A, WDR19, GUCY1A2, CTSF, MON1A, YDJC, USP24, TNFAIP8, TRAF5, FAM149B1, FHOD3, NAA38, MRPL24, TRANK1, HIBADH, BCS1L, TCP11L1, SNX18, PIK3C2A, MID1, PI4KA, TENM2, WASHC5, COL15A1, MME, AVPI1, IL20RB, SDC2, CLTB, EPHA4, RNF167, RHOQ, RAB11FIP2, WASF1, ZNF622, PLCB3, BTBD6, RMND1, HMCN1, CLMP, MAZ, GRPEL1, RBL1, XG, GSN, GGA1, ARFGEF1, CHD6, STAM2, ABRAXAS1, TNS2, GLRX, CRY1, GSK3B, COL1A1, PRSS12, GALNT5, MPHOSPH6, ADAMTSL4, NAV3, STX16, KIAA0232, FAM107B, DHRS7, LDLR, FHL2, FOSL1, HSPB8, MTCL1, TMEM35B, TSPAN9, OPLAH, TWIST2, PFN2, RCAN1, SMAD3, SSR1, FUT4, BRF2, GNG11, PMEPA1, PLEKHA4, PXYLP1, KIT, PTPRS, SNX9, MAFB, PTPRF, KANK2, IDUA, GDF15, ALMS1, NDUFS8, PLAU, LRRC32, COPZ2, ARNT, PYCARD, ADAM33, NCAPD2, PCK2, PCNX2, APCDD1, BUD23, ERLIN1, EGFL7, YARS1, RWDD1, THUMPD1, ALCAM, LMCD1, WIPI1, TTC39C, IFITM2, EHMT1, ALPK2, GLS, ITGBL1, SVIL, RASAL2, POU2F2, TMEM39B, CDK2, SGSM2, EIF4EBP1, ACAD10, SH3BP5L, HSPH1, PTGIS, CCDC90B, HPCAL1, PTGES, GTF2F2, COX6A1, CYFIP2, RTN3, TNFRSF1A, PABPC4, COL5A1, MCUB, ABL1, VPS13A, BOD1, WDR44, LSM5, NAGA, ADI1, SLC7A1, PIGN, METTL9, SPHK2, TCEA3, UBA7, COL5A2, ASB1, JUN, GSDME, PGM3, ZNF703, NLRP1, RNF181, COX7A2, IL6R, NUDCD3, STPG1, PCDHGB7, NCEH1, IL11RA, FMOD, FUBP3, C1orf198, FHL3, CELF2, BMPER, LRIF1, FLYWCH1, BMAL2, PCNX1, CDK5RAP2, HPS6, DENND2B, HIC1, METTL5, FAM89B, SCFD2, SLC25A30, PMM1, LY96, MAP3K11, ELP2, FNDC3B, PPCS, NREP, CHCHD7, CCDC85B, FJX1, MAP3K20, COL1A2, SOX4, BCAS2, PPP1R14B, PXN, BCAR3, ATP8B1, DUSP5, SLC37A3, BTG1, TCAIM, P3H1, CDR2L, PHF21A, EIF1AX, CTSZ, ZNF436, KIAA0930, AKR1C3, MACIR, SLC12A7, HMGA2, KCNMA1, CARS2, PPIF, FAM219B
